Paper: PMC5891180
Source: Rummagene, which extracts columns of genes from supplementary tables. Genes are given as human symbols even where the study used another organism, and not in the table's order.

Column: CAS-109-944-s003.docx-0-Name
Caption: the GAPDH using the ΔΔCt method. The primer pairs used are listed in Table **S1**  Click here for additional data file
Genes (17): ABCA2 ABCB1 ABCB11 ABCB4 ABCC1 ABCC2 ABCG2 CCN2 CXCR4 EGF EGFR GAPDH HGF IGF2 MET PDGFRB POU5F1
